Paper: PMC2876200
Source: Rummagene, which extracts columns of genes from supplementary tables. Genes are given as human symbols even where the study used another organism, and not in the table's order.

Column: v1.xml-Tab_2-5_6_7_8; v1.xml-Tab_3-5_6_7_8
Genes (8): CALCA, CCL2, CXCL9, IL10, IL15, IL2, IL5, PF4
